Paper: PMC10831367
Gene lists read by software from the paper's tables and supplementary files (Rummagene). Names were converted to human gene symbols, whatever the organism studied; row order is not kept.

Column: mmc2.xlsx-20210531_HOSTTIME_NPX_Ttest-Marker
Genes (891): AARSD1, ABHD14B, ABL1, ACAA1, ACAN, ACE2, ACP6, ACTN4, ACVRL1, ADA, ADAM15, ADGRE2, ADGRG1, ADGRG2, ADM, AFP, AGR2, AGR3, AGRP, AIMP1, AKR1B1, AKT1S1, ALCAM, ALDH3A1, ALPP, AMBP, AMIGO2, AMN, ANG, ANGPT2, ANGPTL1, ANGPTL3, ANGPTL4, ANGPTL7, ANXA1, ANXA10, AOC3, APEX1, APLP1, APOM, APP, AREG, ARHGAP1, ARHGEF12, ARSA, ARSB, ASGR1, ATG4A, ATP6AP2, AXIN1, AXL, AZU1, B4GALT1, B4GAT1, BACH1, BAG6, BAMBI, BANK1, BCAM, BCAN, BCL2L11, BCR, BGN, BID, BIRC2, BLVRB, BOC, BRK1, BST2, BTC, BTN3A2, C1QA, C1QTNF1, C2, CA1, CA12, CA13, CA14, CA2, CA3, CA4, CA5A, CA6, CA9, CADM3, CALCA, CALCOCO1, CALR, CAMKK1, CANT1, CAPG, CARHSP1, CASP2, CBL, CBLN4, CCDC80, CCL11, CCL14, CCL15, CCL16, CCL17, CCL18, CCL19, CCL20, CCL21, CCL23, CCL24, CCL25, CCL27, CCL28, CCL3, CCL4, CCL5, CCN1, CD109, CD160, CD163, CD164, CD1C, CD200, CD200R1, CD207, CD209, CD22, CD244, CD27, CD28, CD2AP, CD300E, CD300LG, CD302, CD33, CD38, CD4, CD40, CD46, CD48, CD5, CD58, CD59, CD6, CD63, CD69, CD70, CD74, CD79B, CD83, CD84, CD8A, CD93, CD99L2, CDC27, CDCP1, CDH1, CDH15, CDH17, CDH2, CDH3, CDH5, CDH6, CDHR2, CDHR5, CDKN1A, CDNF, CDON, CDSN, CEACAM1, CEACAM3, CEACAM5, CEACAM8, CERT1, CES1, CES2, CETN2, CFC1, CFHR5, CGA, CGB3, CHI3L1, CHL1, CHRDL2, CKAP4, CLEC10A, CLEC11A, CLEC14A, CLEC1A, CLEC1B, CLEC4A, CLEC4C, CLEC4D, CLEC4G, CLEC5A, CLEC6A, CLEC7A, CLIP2, CLMP, CLSTN1, CLSTN2, CLSTN3, CLUL1, CNDP1, CNTN1, CNTN2, CNTN4, CNTN5, CNTNAP2, COCH, COL18A1, COL1A1, COL4A1, COL9A1, COLEC12, COMP, COMT, CPA1, CPA2, CPB1, CPE, CPM, CPVL, CPXM1, CR2, CRADD, CRELD2, CRH, CRHBP, CRIM1, CRIP2, CRIPTO, CRISP2, CRKL, CRNN, CRTAC1, CRTAM, CST3, CST5, CST6, CSTB, CTRC, CTSC, CTSD, CTSF, CTSH, CTSL, CTSO, CTSS, CTSV, CTSZ, CX3CL1, CXADR, CXCL1, CXCL10, CXCL11, CXCL12, CXCL13, CXCL14, CXCL16, CXCL5, CXCL6, CXCL8, CXCL9, DAB2, DAG1, DAPP1, DCBLD2, DCN, DCTN1, DCTN2, DCTPP1, DDAH1, DDC, DDR1, DECR1, DEFA1, DEFB4A, DFFA, DKK3, DKKL1, DLL1, DNAJB1, DNER, DPEP1, DPEP2, DPP10, DPP4, DPP6, DPP7, DRAXIN, DRG2, DSC2, DSG3, DSG4, ECE1, EDA2R, EDAR, EDIL3, EFEMP1, EFNA4, EGF, EGFL7, EGFR, EGLN1, EIF4B, EIF4G1, ELOA, ENAH, ENG, ENO2, ENPP2, ENPP7, ENTPD2, ENTPD5, ENTPD6, EPHA2, EPHB4, EPHB6, EPO, ERBB2, ERBB3, ERBB4, ERBIN, EREG, ERP44, ESAM, EZR, F11, F7, FABP2, FABP4, FABP9, FADD, FAM3B, FAM3C, FAS, FASLG, FCAR, FCER2, FCGR2A, FCGR3B, FCN2, FCRL1, FCRL5, FCRL6, FCRLB, FETUB, FGFR2, FGR, FHIT, FKBP4, FKBP5, FKBP7, FLRT2, FLT1, FLT3, FOSB, FOXO1, FOXO3, FSTL3, FUCA1, FURIN, FUS, FUT8, FXYD5, GAL, GALNT10, GALNT2, GALNT3, GALNT7, GAS6, GCG, GCNT1, GDNF, GFER, GFRA2, GGT5, GHRL, GKN1, GLB1, GLO1, GLRX, GNLY, GOPC, GP1BA, GP6, GPA33, GPC1, GPNMB, GRAP2, GRN, GSAP, GSTP1, GUSB, GZMA, GZMB, GZMH, HAGH, HAO1, HAVCR1, HAVCR2, HBQ1, HCLS1, HDGF, HEXIM1, HGF, HMBS, HMOX2, HNMT, HPGDS, HS3ST3B1, HS6ST1, HSD11B1, HSPB6, HSPG2, HTRA2, ICA1, ICAM1, ICAM3, ICAM4, ICOSLG, IDUA, IFI30, IFNGR2, IFNLR1, IGF1R, IGF2R, IGFBP3, IGFBP6, IGFBPL1, IGSF3, IKBKG, IL10, IL12RB1, IL13RA1, IL15, IL16, IL17RB, IL18, IL1B, IL32, IL36R, IL3RA, IL6, IL7, IL7R, ILKAP, IMPA1, INHBC, INPP1, INPPL1, IQGAP2, IRAG2, IRAK1, IRAK4, IRF9, ISLR2, ITGA11, ITGA5, ITGA6, ITGAV, ITGB1, ITGB2, ITGB5, ITGB6, ITGB7, ITM2A, JCHAIN, KAZALD1, KIFBP, KIR2DL3, KIRREL2, KIT, KITLG, KLB, KLK10, KLK11, KLK13, KLK4, KLK6, KLRD1, KRT19, KYAT1, KYNU, L1CAM, LACTB2, LAG3, LAIR1, LAMA4, LAMP3, LAP3, LAT, LAT2, LAYN, LCN2, LEP, LEPR, LGALS7, LGMN, LHB, LILRA5, LILRB1, LILRB2, LILRB4, LILRB5, LPL, LRIG1, LRP1, LRP11, LRRN1, LSP1, LTA, LTBP2, LTBR, LXN, LY75, LY9, LYAR, LYN, LYPD3, LYVE1, MAD1L1, MAEA, MAGED1, MANF, MANSC1, MAP2K6, MAP4K5, MARCO, MASP1, MATN2, MATN3, MB, MBL2, MCFD2, MDGA1, MEGF9, MEP1B, MEPE, MERTK, MESD, MET, METAP1D, METRNL, MFAP5, MFGE8, MGMT, MIA, MIF, MILR1, MLN, MMP12, MMP7, MOG, MPO, MRC2, MSLN, MSMB, MSR1, MVK, MYO9B, MYOC, NAA10, NAAA, NADK, NAMPT, NBL1, NBN, NCAM1, NCAN, NCF2, NCR1, NCS1, NDRG1, NECTIN2, NECTIN4, NEFL, NELL1, NFATC1, NFATC3, NFKBIE, NID1, NID2, NINJ1, NMNAT1, NOMO1, NOS3, NOTCH1, NPDC1, NPM1, NPPB, NPPC, NPTXR, NPY, NRP1, NRP2, NTF4, NTRK2, NTRK3, NUB1, NUCB2, NUDT5, NXPH1, OMD, OMG, OPTC, OSM, OSMR, P4HB, PADI2, PAEP, PAG1, PAM, PAMR1, PAPPA, PARK7, PCDH1, PCDH17, PCOLCE, PCSK9, PDCD1, PDGFC, PDGFRB, PEAR1, PEBP1, PFDN2, PFKM, PGF, PGLYRP1, PHOSPHO1, PI3, PIK3AP1, PILRA, PILRB, PLA2G10, PLIN1, PLTP, PLXDC1, PLXNA4, PLXNB1, PLXNB2, PLXNB3, PMVK, PODXL, PODXL2, PON2, PON3, PPIB, PPP1R2, PPP1R9B, PPP3R1, PPY, PRDX1, PRDX5, PRDX6, PREB, PRELP, PRKAB1, PRKRA, PROC, PROK1, PRSS2, PRSS27, PRSS8, PRTG, PRTN3, PSG1, PSIP1, PSMD9, PSME1, PSPN, PTH1R, PTK7, PTN, PTPN1, PTPRF, PTPRJ, PTPRM, PTPRS, PTS, PTX3, PVALB, PVR, PXN, QDPR, QPCT, RARRES1, RARRES2, RASSF2, RBKS, RCOR1, REG1A, REG4, RELT, REN, RET, RETN, RFNG, RGMA, RGMB, RIGI, RNASE3, ROBO1, ROBO2, ROR1, RP2, RRM2B, RSPO1, RSPO3, RTN4R, S100A11, S100A16, S100A4, S100P, SAA4, SCAMP3, SCARA5, SCARB2, SCARF1, SCARF2, SCG2, SCGB3A1, SCGB3A2, SCGN, SCLY, SDC1, SDC4, SELE, SELL, SELP, SEMA3F, SEMA4C, SEMA7A, SERPINA12, SERPINA5, SERPINA7, SERPINA9, SERPINB6, SERPINB8, SEZ6L, SEZ6L2, SFRP1, SFTPA1, SH2D1A, SIGLEC1, SIGLEC10, SIGLEC6, SIGLEC7, SIRPB1, SIRT2, SIT1, SKAP1, SLAMF1, SLAMF7, SLAMF8, SLITRK2, SLITRK6, SMOC1, SMOC2, SMPD1, SNAP23, SNAP29, SNCG, SOD2, SORCS2, SORT1, SOST, SPARC, SPARCL1, SPINK1, SPINK4, SPINK5, SPINT1, SPINT2, SPOCK1, SPON1, SPON2, SPP1, SPRY2, SRC, SRP14, SRPK2, SSC4D, ST3GAL1, ST6GAL1, STAMBP, STC1, STK4, STX8, SULT1A1, SULT2A1, SUMF2, TACC3, TACSTD2, TAFA5, TANK, TBCB, TBL1X, TCL1A, TCN2, TEK, TF, TFF2, TFF3, TFPI, TGFBI, TGFBR3, TGM2, THBS2, THBS4, THOP1, THPO, TIE1, TIGAR, TIMD4, TIMP1, TIMP4, TINAGL1, TLR3, TMPRSS15, TMPRSS5, TMSB10, TNC, TNF, TNFRSF10A, TNFRSF10C, TNFRSF11A, TNFRSF11B, TNFRSF12A, TNFRSF13B, TNFRSF13C, TNFRSF14, TNFRSF19, TNFRSF21, TNFRSF4, TNFRSF6B, TNFRSF9, TNFSF10, TNFSF11, TNFSF12, TNFSF13, TNFSF13B, TNFSF14, TNNI3, TNXB, TOP2B, TP53, TPP1, TPPP3, TPSAB1, TRAF2, TREM1, TRIM21, TRIM5, TSHB, TUBGCP5, TXLNA, TXNDC15, TXNDC5, TYMP, TYRO3, UBAC1, UNC5C, USO1, USP8, VAMP5, VASN, VAT1, VCAM1, VCAN, VEGFA, VEGFD, VIM, VMO1, VPS53, VSIG2, VSIG4, VSTM1, VWA1, VWC2, WAS, WASF1, WFDC2, WFIKKN1, WFIKKN2, WNT9A, WWP2, XCL1, XG, XPNPEP2, YES1, ZBTB16, ZBTB17

Column: mmc2.xlsx-20210531_HOSTTIME_NPX_Ttest-GENE
Genes (1006): AARSD1, ABHD14B, ABL1, ACAA1, ACAN, ACE2, ACP5, ACP6, ACTN4, ACVRL1, ADA, ADAM15, ADAM8, ADAMTS13, ADAMTS15, ADGRE2, ADGRG1, ADGRG2, ADM, AFP, AGER, AGR2, AGR3, AGRP, AIMP1, AKR1B1, AKT1S1, ALCAM, ALDH3A1, ALPP, AMBP, AMIGO2, AMN, ANG, ANGPT2, ANGPTL1, ANGPTL3, ANGPTL4, ANGPTL7, ANPEP, ANXA1, ANXA10, AOC3, APEX1, APLP1, APOM, APP, AREG, ARHGAP1, ARHGEF12, ARSA, ARSB, ASGR1, ATG4A, ATP6AP2, AXIN1, AXL, AZU1, B4GALT1, B4GAT1, BACH1, BAG6, BAMBI, BANK1, BCAM, BCAN, BCL2L11, BCR, BGN, BID, BIRC2, BLMH, BLVRB, BMP6, BOC, BRK1, BST2, BTC, BTN3A2, C1QA, C1QTNF1, C2, CA1, CA12, CA13, CA14, CA2, CA3, CA4, CA5A, CA6, CA9, CADM3, CALCA, CALCOCO1, CALR, CAMKK1, CANT1, CAPG, CARHSP1, CASP2, CASP3, CASP8, CBL, CBLIF, CBLN4, CCDC80, CCL11, CCL13, CCL14, CCL15, CCL16, CCL17, CCL18, CCL19, CCL2, CCL20, CCL21, CCL23, CCL24, CCL25, CCL27, CCL28, CCL3, CCL4, CCL5, CCL7, CCL8, CCN1, CCN3, CCN4, CD109, CD160, CD163, CD164, CD1C, CD200, CD200R1, CD207, CD209, CD22, CD244, CD27, CD274, CD28, CD2AP, CD300E, CD300LG, CD302, CD33, CD38, CD4, CD40, CD40LG, CD46, CD48, CD5, CD58, CD59, CD6, CD63, CD69, CD70, CD74, CD79B, CD83, CD84, CD8A, CD93, CD99L2, CDC27, CDCP1, CDH1, CDH15, CDH17, CDH2, CDH3, CDH5, CDH6, CDHR2, CDHR5, CDKN1A, CDNF, CDON, CDSN, CEACAM1, CEACAM3, CEACAM5, CEACAM8, CERT1, CES1, CES2, CETN2, CFC1, CFHR5, CGA, CHI3L1, CHL1, CHRDL2, CKAP4, CLEC10A, CLEC11A, CLEC14A, CLEC1A, CLEC1B, CLEC4A, CLEC4C, CLEC4D, CLEC4G, CLEC5A, CLEC6A, CLEC7A, CLIP2, CLMP, CLSTN1, CLSTN2, CLSTN3, CLUL1, CNDP1, CNTN1, CNTN2, CNTN4, CNTN5, CNTNAP2, COCH, COL18A1, COL1A1, COL4A1, COL9A1, COLEC12, COMP, COMT, CPA1, CPA2, CPB1, CPE, CPM, CPVL, CPXM1, CR2, CRADD, CRELD2, CRH, CRHBP, CRIM1, CRIP2, CRIPTO, CRISP2, CRKL, CRNN, CRTAC1, CRTAM, CSF1, CST3, CST5, CST6, CSTB, CTRC, CTSC, CTSD, CTSF, CTSH, CTSL, CTSO, CTSS, CTSV, CTSZ, CX3CL1, CXADR, CXCL1, CXCL10, CXCL11, CXCL12, CXCL13, CXCL14, CXCL16, CXCL17, CXCL5, CXCL6, CXCL8, CXCL9, DAB2, DAG1, DAPP1, DCBLD2, DCN, DCTN1, DCTN2, DCTPP1, DDAH1, DDC, DDR1, DECR1, DFFA, DKK1, DKK3, DKKL1, DLK1, DLL1, DNAJB1, DNER, DPEP1, DPEP2, DPP10, DPP4, DPP6, DPP7, DRAXIN, DRG2, DSC2, DSG3, DSG4, ECE1, EDA2R, EDAR, EDIL3, EFEMP1, EFNA4, EGF, EGFL7, EGFR, EGLN1, EIF4B, EIF4G1, ELOA, ENAH, ENG, ENO2, ENPP2, ENPP7, ENTPD2, ENTPD5, ENTPD6, EPCAM, EPHA2, EPHB4, EPHB6, EPO, ERBB2, ERBB3, ERBB4, ERBIN, EREG, ERP44, ESAM, ESM1, EZR, F11, F11R, F2R, F3, F7, FABP2, FABP4, FABP6, FABP9, FADD, FAM3B, FAM3C, FAS, FASLG, FCAR, FCER2, FCGR2A, FCGR2B, FCGR3B, FCN2, FCRL1, FCRL2, FCRL5, FCRL6, FCRLB, FETUB, FGF19, FGF21, FGF23, FGF5, FGFBP1, FGFR2, FGR, FHIT, FKBP4, FKBP5, FKBP7, FLRT2, FLT1, FLT3, FLT3LG, FLT4, FOLR1, FOLR3, FOSB, FOXO1, FOXO3, FST, FSTL3, FUCA1, FURIN, FUS, FUT8, FXYD5, GAL, GALNT10, GALNT2, GALNT3, GALNT7, GAS6, GCG, GCNT1, GDF15, GDF2, GDNF, GFER, GFRA2, GGT5, GH1, GHRL, GKN1, GLB1, GLO1, GLRX, GNLY, GOPC, GP1BA, GP6, GPA33, GPC1, GPC5, GPNMB, GRAP2, GRN, GSAP, GSTP1, GUSB, GZMA, GZMB, GZMH, HAGH, HAO1, HAVCR1, HAVCR2, HBEGF, HBQ1, HCLS1, HDGF, HEXIM1, HGF, HMBS, HMOX1, HMOX2, HNMT, HPGDS, HS3ST3B1, HS6ST1, HSD11B1, HSPB1, HSPB6, HSPG2, HTRA2, ICA1, ICAM1, ICAM2, ICAM3, ICAM4, ICOSLG, IDUA, IFI30, IFNG, IFNGR1, IFNGR2, IFNLR1, IGF1R, IGF2R, IGFBP1, IGFBP2, IGFBP3, IGFBP6, IGFBP7, IGFBPL1, IGSF3, IKBKG, IL10, IL10RA, IL10RB, IL12B, IL12RB1, IL13RA1, IL15, IL15RA, IL16, IL17A, IL17C, IL17D, IL17RA, IL17RB, IL18, IL18BP, IL18R1, IL1B, IL1R1, IL1R2, IL1RN, IL2RA, IL32, IL33R, IL36R, IL3RA, IL4R, IL6, IL6R, IL7, IL7R, ILKAP, IMPA1, INHBC, INPP1, INPPL1, IQGAP2, IRAG2, IRAK1, IRAK4, IRF9, ISLR2, ITGA11, ITGA5, ITGA6, ITGAV, ITGB1, ITGB2, ITGB5, ITGB6, ITGB7, ITM2A, JCHAIN, KAZALD1, KDR, KIFBP, KIR2DL3, KIRREL2, KIT, KITLG, KLB, KLK10, KLK11, KLK13, KLK14, KLK4, KLK6, KLK8, KLRD1, KRT19, KYAT1, KYNU, L1CAM, LACTB2, LAG3, LAIR1, LAMA4, LAMP3, LAP3, LAT, LAT2, LAYN, LCN2, LDLR, LEP, LEPR, LGALS1, LGALS3, LGALS4, LGALS9, LGMN, LHB, LIFR, LILRA5, LILRB1, LILRB2, LILRB4, LILRB5, LPL, LRIG1, LRP1, LRP11, LRRN1, LSP1, LTA, LTBP2, LTBR, LXN, LY75, LY9, LYAR, LYN, LYPD3, LYVE1, MAD1L1, MAEA, MAGED1, MANF, MANSC1, MAP2K6, MAP4K5, MARCO, MASP1, MATN2, MATN3, MB, MBL2, MCFD2, MDGA1, MDK, MEGF9, MEP1B, MEPE, MERTK, MESD, MET, METAP1D, METAP2, METRNL, MFAP5, MFGE8, MGMT, MIA, MIF, MILR1, MLN, MME, MMP1, MMP10, MMP12, MMP2, MMP3, MMP7, MMP9, MOG, MPO, MRC2, MSLN, MSMB, MSR1, MUC16, MVK, MYO9B, MYOC, NAA10, NAAA, NADK, NAMPT, NBL1, NBN, NCAM1, NCAN, NCF2, NCR1, NCS1, NDRG1, NECTIN2, NECTIN4, NEFL, NELL1, NFATC1, NFATC3, NFKBIE, NGF, NID1, NID2, NINJ1, NMNAT1, NOMO1, NOS3, NOTCH1, NOTCH3, NPDC1, NPM1, NPPB, NPPC, NPTXR, NPY, NRP1, NRP2, NTF3, NTF4, NTRK2, NTRK3, NUB1, NUCB2, NUDT5, NXPH1, OLR1, OMD, OMG, OPTC, OSCAR, OSM, OSMR, P4HB, PADI2, PAEP, PAG1, PAM, PAMR1, PAPPA, PARK7, PARP1, PCDH1, PCDH17, PCOLCE, PCSK9, PDCD1, PDCD1LG2, PDGFA, PDGFB, PDGFC, PDGFRB, PEAR1, PEBP1, PECAM1, PFDN2, PFKM, PGF, PGLYRP1, PHOSPHO1, PI3, PIGR, PIK3AP1, PILRA, PILRB, PLA2G10, PLAT, PLAU, PLAUR, PLIN1, PLTP, PLXDC1, PLXNA4, PLXNB1, PLXNB2, PLXNB3, PMVK, PODXL, PODXL2, PON2, PON3, PPIB, PPP1R2, PPP1R9B, PPP3R1, PPY, PRDX1, PRDX5, PRDX6, PREB, PRELP, PRKAB1, PRKRA, PROC, PROK1, PRSS2, PRSS27, PRSS8, PRTG, PRTN3, PSG1, PSIP1, PSMD9, PSME1, PSPN, PTH1R, PTK7, PTN, PTPN1, PTPRF, PTPRJ, PTPRM, PTPRS, PTS, PTX3, PVALB, PVR, PXN, QDPR, QPCT, RARRES1, RARRES2, RASSF2, RBKS, RCOR1, REG1A, REG4, RELT, REN, RET, RETN, RFNG, RGMA, RGMB, RIGI, RNASE3, ROBO1, ROBO2, ROR1, RP2, RRM2B, RSPO1, RSPO3, RTN4R, S100A11, S100A12, S100A16, S100A4, S100P, SAA4, SCAMP3, SCARA5, SCARB2, SCARF1, SCARF2, SCG2, SCGB3A1, SCGB3A2, SCGN, SCLY, SDC1, SDC4, SELE, SELL, SELP, SELPLG, SEMA3F, SEMA4C, SEMA7A, SERPINA12, SERPINA5, SERPINA7, SERPINA9, SERPINB6, SERPINB8, SERPINE1, SEZ6L, SEZ6L2, SFRP1, SFTPA1, SFTPD, SH2D1A, SIGLEC1, SIGLEC10, SIGLEC6, SIGLEC7, SIRPA, SIRPB1, SIRT2, SIT1, SKAP1, SLAMF1, SLAMF7, SLAMF8, SLITRK2, SLITRK6, SMAD5, SMOC1, SMOC2, SMPD1, SNAP23, SNAP29, SNCG, SOD2, SORCS2, SORT1, SOST, SPARC, SPARCL1, SPINK1, SPINK4, SPINK5, SPINT1, SPINT2, SPOCK1, SPON1, SPON2, SPP1, SPRY2, SRC, SRP14, SRPK2, SSC4D, ST3GAL1, ST6GAL1, STAMBP, STC1, STK4, STX8, SULT1A1, SULT2A1, SUMF2, TACC3, TACSTD2, TAFA5, TANK, TBCB, TBL1X, TCL1A, TCN2, TEK, TFF2, TFF3, TFPI, TFPI2, TFRC, TGFA, TGFB1, TGFBI, TGFBR2, TGFBR3, TGM2, THBD, THBS2, THBS4, THOP1, THPO, TIE1, TIGAR, TIMD4, TIMP1, TIMP4, TINAGL1, TLR3, TMPRSS15, TMPRSS5, TMSB10, TNC, TNF, TNFRSF10A, TNFRSF10B, TNFRSF10C, TNFRSF11A, TNFRSF11B, TNFRSF12A, TNFRSF13B, TNFRSF13C, TNFRSF14, TNFRSF19, TNFRSF1A, TNFRSF1B, TNFRSF21, TNFRSF4, TNFRSF6B, TNFRSF9, TNFSF10, TNFSF11, TNFSF12, TNFSF13, TNFSF13B, TNFSF14, TNNI3, TNXB, TOP2B, TP53, TPP1, TPPP3, TPSAB1, TRAF2, TREM1, TREML2, TRIM21, TRIM5, TSHB, TXLNA, TXNDC15, TXNDC5, TYMP, TYRO3, UBAC1, UNC5C, USO1, USP8, VAMP5, VASN, VAT1, VCAM1, VCAN, VEGFA, VEGFD, VIM, VMO1, VPS53, VSIG2, VSIG4, VSTM1, VWA1, VWC2, VWF, WAS, WASF1, WFDC2, WFIKKN1, WFIKKN2, WIF1, WNT9A, WWP2, XCL1, XG, XPNPEP2, YES1, ZBTB16, ZBTB17
